Paper: PMC10912723
Gene lists read by software from the paper's tables and supplementary files (Rummagene). Names were converted to human gene symbols, whatever the organism studied; row order is not kept.

Column: mmc1.xlsx-3_Humans-Gene_names
Genes (1809): PSMA7 SEC24A RDH11 COL5A3 TRMT112 SRSF3 SELENOH SRP14 ATP5F1A SYNE2 FDXR G3BP2 GSTK1 CNBP MSN POF1B TOMM34 F9 CASP7 BZW2 TTLL12 H3-3A ACSL1 OGN CRTAC1 NPM1 MPO SLC25A5 TTR SUPT16H C4A PGLYRP1 STAT3 RAD21 MYO5A PPID PRKAR1A GRN GCA MYH9 IFT88 RPLP2 SLK DNTTIP2 KRT84 ELMO2 ANXA1 NDUFA6 HLA-B EIF6 ANP32A NONO TEKT1 SLC25A12 MYO1B ANP32E PRG4 LIMS2 TAGLN2 PALLD GIT1 NEB TRIOBP PFN2 PPP1R13L RBM14 AKR1A1 ALDOA NDUFV1 FIGNL1 LUC7L2 MYO1D RPS28 DDX3X BUD31 RSU1 GMFG ATP6V0D1 AZU1 CPA3 PLEKHO2 RUFY1 CAPZA2 SFTPB CD55 GET3 DHRS1 POLDIP2 CBR1 CYP51A1 CCT6B CSE1L CTSB DOK2 HSP90AA1 SUGT1 NNT DPYSL2 NUDCD2 ZNF638 NCF4 PPP1R12A RPL17 STRIP1 SNX5 SMAD4 NDUFV2 S100A6 ELANE CD163 SNTB2 SH3GLB1 PDLIM1 HNRNPL ALDH2 COMP G6PD SCRIB APOC2 GPD2 ACBD3 EI24 SLC25A3 PRPF31 MMP9 TP53RK TNXB RNF213 PIGR MYL9 NUBP2 CAVIN2 RPL27A FXR2 CTSG AIFM1 SEC22B DCXR EPRS1 STK3 HSD17B4 SUCLG1 H1-5 RPL14 THBS1 RNASE4 FDX1 PSMD5 ITGA2 U2AF2 TNS1 GIT2 WFS1 ATP6V1H SPATA18 EXOC7 CXCL17 GNAS MATR3 HDLBP HNRNPH2 GPX3 HRG ARHGEF1 ANXA7 EPX TEKT2 IVD NUMA1 RIPK1 GRSF1 DCD VPS28 GPI CMA1 PLS3 BUB3 TDRD7 ACTG1 PURA ENDOD1 RBM4B PHB1 HSPA2 RBM39 RPA3 MTIF2 CLTC A2M ACADM PTBP1 FTSJ3 TAP1 CTNNA1 SCEL SNRNP200 CCDC22 SRSF10 HDHD5 EDC4 LAP3 COX7A2 RPS3A SPAG6 UNC13D ODAD4 MNDA SEC24C EIF2B3 SUN1 OPA1 KRT1 SMARCD2 CIAO2B ABCA3 COASY RPS27L HMCN1 PPIG ANG CNP PRR14 BAG3 SF3A3 ARL8A RNH1 EFHD2 RBBP4 MID1 SERPINC1 EHD4 PDIA4 HNRNPA0 NEXN COX6C RPL28 POLR2A GOLGA2 CCN5 GIMAP8 WNT11 IFT57 LRWD1 CYB5R3 SKIC3 RPL12 PIN1 WDR13 HTRA1 C1S RPS15A PDIA3 DBT IDH2 KIF5B MIF HSP90B1 GIMAP4 IKBIP COL6A1 SAA2 PNPT1 RPL26L1 HSDL2 ATP5PB MRPL43 CPVL GBE1 ATAD3A DYNC1H1 TMPO ATIC CENPV KRT16 HSPA4L DCDC2B YES1 LMNB1 F13A1 KRT14 PABPC4 UBA5 RNF2 CILP SERPINA3 GATAD2A BAX MYH10 TPR CCAR2 LAMB1 SDR39U1 IDH1 CNN3 NELFA FLNA RHOC CPNE3 RAB10 SCLT1 JCHAIN CASP3 KRT75 SPCS2 ILKAP TAP2 RPL13A ITSN2 KRT77 SLC25A4 COL6A5 TSLIG3B MFAP5 PTK7 FASN FXR1 HSPA8 RRP1B MOCS3 DCLK1 DNAJA1 MACROH2A2 OSTF1 SLFN5 COPB1 RCN3 MYL6 PREB LIMA1 EPPK1 HNRNPH1 COG3 DNAJA3 COPB2 STAT6 PDXDC1 HK1 HSD17B10 EFEMP1 HP1BP3 C4BPB CIBAR2 RPL31 PFKP ZNF148 FBL ITIH4 HLA-A CIMAP1B RPSA MPP1 ABCD3 CEBPB SRRM2 C1QA RSPRY1 PA2G4 CXCL12 CEP164 CLPX GNL3 RPS17 VCP PRPF40A PSMD6 SMC3 MYBBP1A LAMA5 TUBB3 CAVIN3 FLNB MTHFD1 EXOC1 BAZ1B RACK1 ADRM1 CD59 TAGLN GALK1 CSTB RPL35A SKIL MAT2A LIMS1 NDUFA7 COL6A2 SORBS2 CDK5 TUBA1C SFTPD PSMC1 DSG1 UBA7 PSMD10 UPF1 SSU72 MGP NES EIF2S2 RPS23 DDX46 SNRPD2 SSRP1 SACM1L ERP44 SH3GLB2 CCT3 RPL13 SNX27 DDX1 HSD17B12 RAB27A SART1 TES DCTN1 METAP1 RTF2 FMR1 RELA THSD4 ARHGAP45 ATP5F1B WDR1 RPS6KA3 CNTRL HNRNPLL STK24 VTN AP1B1 HNRNPF H3-7 DCTN2 NOP56 KRT15 TWF2 CEP135 TNS2 SSBP1 SRCIN1 CFAP57 DNAJC13 LGALS3BP RAC2 TEKT3 S100A9 NDUFS6 OTUB1 STAT1 TTC21B ARPC2 YLPM1 DNAH5 PRPH ERICH3 PSMA6 PRDX1 HSPB6 CMPK2 IDH3B LRRC23 MYO7B GLUD1 CELF1 TOM1 FKBP5 PRPF3 AGR3 COL4A4 LTF KRT5 EPB42 NUP93 PYGB FERMT3 EXOC8 CROCC TF CORO1A APBB1IP IARS2 ABI3BP TUBB2B DTX3L GSDMD PSMD1 FKBP10 TBC1D2 PAPLN ZC3HAV1L ATP5ME ACTN1 SNRPD1 HMGB1 BPIFB1 USP5 SEC13 ELN ARAP1 DNAJC8 PPFIBP1 SND1 PARP14 EIF2AK2 RUVBL1 RHOA ATP5PD KHSRP MYH11 S100A12 ACTR3 LOXHD1 ZC3H11A CCDC6 RPL21 C1QB CAPN1 HNRNPDL ITIH1 CDH5 ARL8B PRF1 JUP RPL38 VARS1 RPS6KA5 GIGYF2 CDK5RAP3 TP53BP1 TECR C1QC EIF3G CDC42BPB GDF10 SH3GL1 AP2A1 CPT2 GRIPAP1 PON2 RPS3 CD44 LTBP1 PABPN1 ARHGEF2 ACIN1 MYO5C HBD UBA2 AP2B1 PKP3 EIF3B YWHAB COL14A1 TBCB LMCD1 EPB41L3 IFIT3 MAPRE2 PRDX2 RPL18A SAE1 DNAJA2 UQCRC1 XRCC6 SERPINH1 LARP7 CKAP4 CEP128 TJP2 NID2 S100P DNAJB1 NUDC ECHS1 OSBPL8 C4BPA ANXA6 HNRNPH3 DUSP23 CD14 SRSF9 CAMK2G RPN2 NDUFA13 KRT9 VILL SYNCRIP RAB8B TRIP6 ATP5MG UGDH AGR2 PCK2 KRT6A ANXA3 CRYAB FERMT2 APCS RBM8A HRNR LGALS3 NIBAN2 CLIC1 TGM2 ACSL3 ETF1 SF3B1 AARS1 BST1 CCDC57 ACLY ERLIN2 RPL36 NID1 ATP6V1E1 HBA1 DDX21 LRRC46 TRUB1 SF3B3 RPL37A CD9 BAG2 CXCL13 GTF2I HCFC1 BRIX1 PGRMC1 PRPF4 PRKAR2A PRELP APPL1 FUS DEFA3 ABHD11 PRX PCBP1 LPA STXBP3 COL15A1 EPB41L2 FLNC ACTR2 COL16A1 ZYX ATP2A3 BAZ1A CAVIN1 SERPINB1 PCNA RPL7 EIF4G1 RAB13 TUBB SEC31A DES CFHR1 EEF1D RALY TPM4 CORO7 SNTB1 PSMC4 TMX1 SYNPO2 RP1 MYO6 LIMD1 CLIC2 TRIM65 DAZAP1 TXNDC17 NAT10 ARHGEF6 MICAL1 EZR POSTN MAPRE3 LIN7C CLTB DEK HSBP1 PTEN CSK CCT7 FGA H2BC26 CAPZA1 DDX39B EIF5 STUB1 RPS16 AHSA1 PSME1 OPTN GAPDH SRP68 MYZAP SRSF5 PFKL LAMC3 LSM5 MBNL1 SNRPE DAB2 EIF5B LTA4H CTSD RSPH4A AIP RPS6KA1 RO60 AP2A2 LRPPRC CAPG SIN3A DNASE1L3 DBN1 SF1 TMEM43 CKB SCP2 STING1 HBB MVP MBNL2 INPPL1 IQGAP2 PTGIS EVPL RPN1 SART3 CFAP53 LAMA3 RTCB TXNDC5 ABCF2 SNX3 TRIM29 YWHAH VPS35 PHLDB1 KIF13B PPOX ACAD9 PDLIM4 LASP1 EHD1 TOR1AIP1 RCC1 CHMP4B HSPG2 TCF25 MSH2 ITIH2 IQGAP1 RAB8A RARS1 CPNE1 WARS2 RAB7A DNM2 BCAS2 DOCK11 SORBS1 COX5A GCLM ARFGAP2 CRIP1 WNT2B WARS1 CLIC4 SAXO2 ABCF1 PPM1G SAA1 DDX50 LUC7L3 KRT12 NCKAP1 RAD23B VWA1 PRDX6 PRKCD CCT5 DDX17 EIF4A2 PPIB TBL2 COL17A1 GLRX3 AP3D1 LBR FABP5 ARPC5 GCN1 SYNM SSB PPP1R9B COL1A2 RPL9 ATAD3B CTSC COMT SERPINF2 RASIP1 MLF1 RBM15 ELAVL1 TEKT4 CDH11 NEK9 UACA RPL24 SFN RPL22 TRIM47 CYFIP1 HGS RPL11 KRT8 FYCO1 CDC37 RNF17 VIM LRRC47 POLR1C FILIP1L TPI1 PML STK26 SMTN LTBP2 RPL32 FBN1 KANK2 XIRP2 PLTP CAMK2A DSP TPM3 ALYREF SEC23B ENAH CPSF7 RUVBL2 VAT1 VWF KARS1 SDHA APOB CTTN SH3BGRL3 IFT81 NDUFS8 CSRP2 SERPIND1 RING1 FBN2 U2SURP ARHGDIA PALM2AKAP2 RAD50 DDX23 COPE GNB1 BPI FGG TRIP11 TRAFD1 ARCN1 AGER ACTG2 PTBP3 SFPQ RAB31 MAP2K2 SNRPF PPME1 KRT4 PSAP RPL19 RPL29 PCMT1 FHL3 ASPN RBM22 RPS4X MRPL41 APOL2 HNRNPUL1 DNAAF5 ANKFY1 TPPP3 ESYT1 DUSP3 NDUFA10 TMT1A CHMP1A YWHAG KANK3 TUFM FSIP2 MUC5B CSRP1 PPIL3 PAPSS1 C7 QSOX1 ACTB THRAP3 SNX9 UGP2 DARS1 RRP12 PSMD9 LZTFL1 AKAP9 ALDH1B1 KLC4 RIPOR1 RTCA TRA2A DDX24 WRNIP1 ILF3 RPS5 EEA1 OLFML1 AHSG PPP6C TMOD1 CORO1C HOOK1 CNPY2 FKBP8 ADH1B RPL36A PTPN1 STRAP CMPK1 CNN1 SACK1H TSTD1 IMMT CHCHD3 RNASE3 KNG1 AKR1C1 RPL26 PFKM LMNA DYSF IRF2BPL PDXK FYTTD1 SLC25A1 PTRHD1 CISD3 ROCK1 C4B RPL8 ELMO1 HSPA9 NOP58 FBLN2 CCT6A CAPN2 DKC1 GAL3ST4 DDRGK1 LPCAT1 SLC4A1 TOLLIP YARS2 PLG KRT3 EIF3I HACD3 ITPR3 ADAR DDX54 S100A4 TGFBI IFT27 DYNLL1 POLR2C COL21A1 MYLK OGFR TXNRD2 KRT26 RBM28 FN1 EPB41L1 C1orf116 HNRNPUL2 RAVER1 NAPSA PPIA LAMB2 AARS2 MACROH2A1 EIF3D SRP9 S100A11 TALDO1 LONP1 ALDH6A1 RPS19 DDX19B FARSA ANXA11 RAB5C PGD PMVK LGALS7 EIF4G2 SGCD PARP9 TRAP1 HTATSF1 FAM120A CSDE1 PSMA5 NSF HUWE1 SYK RPS9 FHL1 ATP5MK NUCLEOLIN TLN2 ZNF512 STAM2 RPS2 ELOB CERT1 NAT1 POC1B VASP HYOU1 TMEM245 MTA2 GNAI2 EIF3E SMARCE1 C1orf198 RPS20 XPO7 PSPC1 IKBKB OAT UCHL5 CS EFCAB7 USO1 VPS4B TNC FMO3 P4HB PDLIM3 CCT8 PPIL4 CALR TCP1 NFKB1 MTX2 CPSF6 FLOT1 GSN HNRNPD SPARC APOA2 COL4A3 VPS4A UBTF EML4 ARHGEF7 PPP1R12C C8B TRADD ANKRD27 GDI2 RCN2 PRTN3 NDUFS3 RPL23 FTL POR TRIM25 DMD SNRPD3 DLD PLPBP EMILIN2 TMSB4X DNAI1 HS1BP3 RPRD1B NIBAN1 EPHX1 DYNC2H1 MAP2K3 CAD VDAC3 PDS5B SWAP70 TUBB4B ANXA5 PRG2 BAG5 TSGA10 PLEC NME7 YWHAQ SLC25A6 GLYR1 H2AC21 GC TNFAIP2 PAPSS2 ITGB1 NDUFA8 HIP1 LRIG3 FGF2 EMILIN1 QKI KANK1 H1-10 VDAC1 CYFIP2 PRP4K ACSL5 DPYSL3 GOLGB1 COL4A5 HPX COLGALT1 NSFL1C ARF5 POTEJ MIPEP TPP1 ATP6V1A RBM3 GART SRC PSMD3 COPA SPTBN1 CFL1 BLVRA C8A F13B NDUFB4 PXN HNRNPU SORBS3 GLIPR2 SPTLC1 MAP4 BANF1 PACSIN2 RPS7 IFT140 TPM1 DYNLL2 AIMP1 ACAT1 TCIRG1 VCAN AP3B1 PFN1 STK4 DSTN ARHGAP1 RPL18 KRT82 LAMC1 FMNL1 STAT2 PDLIM5 LAMC2 GTPBP4 CAT OSBPL3 LRRC59 CEP350 SBDS ACTA2 RSL1D1 BLVRB SNX2 DZIP1L PSMC2 SRPX RPL4 PSMC5 HNRNPA3 SPTB GPX1 PHLDB2 SCFD1 SF3B5 LCP1 FAF2 IDH3G JAGN1 TGFB1I1 ALB RBBP7 RPL15 COX7C GNL1 CAMK2D NEK7 PHF5A LYZ KRT10 PTPN6 TBC1D1 STX12 APOA1 PAK2 HNRNPK IMPDH2 PRPS2 IK IGBP1 OLFML3 TJP3 FHL2 TXNRD1 CWF19L1 SUMF2 CALML5 TJP1 THEMIS2 AIDA CFAP298 H1-2 PGK2 KRT7 C6 LUM RPS11 MFAP4 TINAGL1 NAP1L4 SLC25A24 B2M SLPI ZNF326 CELF2 SAMHD1 SQOR F2 HSPA12B PRPF6 MYO1C CDC5L SHMT2 TIMP3 TKT RAB14 DDX3Y RANBP1 SHANK2 CHMP1B AP2M1 ASS1 RPS24 G3BP1 RBM4 ICAM1 SKIC2 MYOF KDM3B LDHA VTA1 TARDBP LMAN1 RPS25 PNKP KCTD12 EFTUD2 DHX15 MTCH2 SRSF11 H1-0 MFGE8 ITGA6 IFI16 RPA1 PAFAH1B3 EMD APOH HSPD1 SUN2 UQCRC2 GUK1 CYP27A1 EEF2 TLN1 RPS15 PTPN23 COL1A1 CMAS KHDRBS1 DBNL LRP1 NDUFA2 MMRN2 LGALS1 CNN2 ATP2A2 PTGES3 EIF4H EARS2 RPS13 CAND1 CDH1 TNS3 CFAP77 PRKDC SMAP2 XRCC5 SRRT RPS8 RPL10 WDR19 ALDH3A2 MEGF6 RABEP2 APOC3 SNX1 DNPH1 S100A10 TPT1 CCDC170 KRT17 UBLCP1 IFT172 ACTBL2 FKBP9 RNPS1 FBLN5 PODN DCN PDIA6 FHAD1 RPS12 SSR4 PKP1 PRAF2 DNAJB13 COX5B PRKRA PDCD6IP RPS10 RPL23A PSMC3 KRT23 LMO7 SLMAP RAB3GAP2 EEF1G CCDC78 STAM COL5A1 PLEKHA5 RPS27A PUF60 MAOB LAMA2 PEX11B TXN ODF2L ATG3 RPS27 ALDH4A1 LTBP4 CRIP2 RSPH9 PSMD2 POLR2B PALM CNOT12 DHX9 DYNC1I2 RPL27 PDGFB RPS29 CCT2 C8G NDUFS1 TUBA4A KRT85 PRRC2A CDC42 TMOD3 HNRNPA2B1 COTL1 ILK TNFSF13 TPM2 AK1 RPL35 PARP1 SFXN3 CCDC13 APOA4 RABL3 COX6B1 SEC24B KRT78 LMOD1 DDX5 KIF21A RTRAF VPS16 PDLIM7 NOLC1 DIS3 PPP1CC GMFB RBM17 CAP1 SNX6 RPS14 PHPT1 ALDH18A1 RBM47 CLIC6 ABHD14B CORO1B DMBT1 SF3B2 NSUN2 PPL EHD2 KPRP ZMYND10 RPL6 CETN2 ARPC4 COL18A1 PDIA5 CASP1 TKFC CFB HMOX1 PSMD13 SEMA3B LAMB3 APPL2 BOLA2 MT-CO2 SYNPO ANXA4 PTX3 DZANK1 CTSZ RPL3 ERC1 ACTN4 MFAP2 SPATA6 RPS21 HNRNPM TAF15 CHERP PEA15 UFC1 GOLGA4 SRSF7 TUBB1 PCM1 MAP1B CNDP2 KRT2 RETN SAP18 C9 SMC1A SPA17 MACF1 SRPRB RCN1 LPXN TSPO IMPDH1 CANX MATN2 LCN2 IDH3A PKP2 RNASE2 LMNB2 KIFBP ASAH1 SLIRP NDUFB10 COX4I1 PIP4K2C PRKG1 CLU GOLGA3 ARFGAP1 PPP1CB ACSF2 CCT4 UQCRH LDHB NIPSNAP2 NHERF2 UNC45A EIF3A UFL1 PPIF NUP214 TSFM YBX1 PRKAA1 ARL3 PPP2R1A GALE CA4 DEFA1 FUBP3 SCGB1A1 NAMPT HLA-C ZFP36L2 ABI1 LIMCH1 NCF2 NPNT SMC2 PDLIM2 DTYMK LRRC45 PHF6 SNRNP70 MRPL21 PHB2 PKM PSMC6 TAX1BP3 MTHFS CFAP58 PHGDH BGN ARPC3 FBLN1 RPL5 CLIC5 C3 SUCLA2 GAR1 PARP10 CAPS NT5E NOSIP SYNE1 ATAD1 C5 ELOC MAOA ARHGDIB CBX3 ERH FGB GSTP1 HADHB ATP13A1 HNRNPAB CGN MAPRE1 APOE HSPH1 RPS18 HNRNPR SFXN1 CAV1 DDX19A RAI14 UNC119B CP CALU PDCD4 RAB1A DPT NUDT19 STOM TMED10 MX2 RANGAP1 SSH3 LRP8 LUC7L EIF2S1 RPL37 RSPH1 SPTBN2 CAPRIN1 MCCC1 RAB21 C1orf87 CA1 PICALM FCN1 EEF1A2 ADK CADPS ARFGAP3 ZC3HAV1 SQSTM1 SIPA1 PPFIA1 COPG1 GOPC PGK1 VCL VAPA PCNT RRBP1 ACP5 CTNNB1 AOC3 PRDX5 HSPA5 RAN PSMD11 AMBP COL12A1 XRN2 HACL2 SNX18 SOD1 TUBB8 IFT74 KRT19 LAMA4 MCM7 HAMP SOD3 CYB5A MPRIP FUBP1 SRI CLTA UBA52 YWHAZ CBR3 H4C1 KIAA1217 NAPA GNG12 IGFBP7 GANAB ZFP36L1 CFH ESYT2 TRIM28 MAPK3 HADHA SPTA1 PRKACA RPL36AL GIMAP1 CALD1 CEP131 AK7 APRT AKR1C2 NACA CLIC3 UBA1 COL6A6 AKR1C3 CIRBP MMP28 FLG2 RPS6 S100A8 HSPB1 NAP1L1 ATP5F1C PABPC1 CAPZB ENO1 ACOT9 BZW1 SMAD2 SUCLG2 ZNF185 COL4A2 DDX42 ANK1 EIF4A1 PLA2G2A MRPS23 CPT1A HSP90AB1 AHNAK CD36 USP10 KRT18 TCERG1 NANS SPTAN1 SAA4 YWHAE C12orf57 XPO1 PLCG2 DOK3 EIF4A3 PDCD11 COL4A1 PC NCK1 PPP1CA PBXIP1 AGRN VDAC2 TUBB6 MTHFD1L BMS1 TMEM190 BMPER HSPB7 RHOG PLEKHS1 CDC73 RBM25 IST1 TUBB2A SERPINA1 MCM3 RPL34 SNX4 CERS2 MYO1F SERPINF1 SON DST ORM1 AFDN SAMM50 RAB11FIP1 UBAP2L ATP5F1D DSG2 ECM1 MYO1G LARS1 OXSR1 PUM3 GATAD2B UTRN ARPC1B EFEMP2 PTGDS RAE1 ATP5PO FLII PRPF19 KPNB1 SEC23A ODF2 PURB LPP CYBB DHX30 BCAP31 PES1 ITGB4 SNU13 FAM50A BAG6 ASPH BCLAF1 MUS81 WDR54 RPL30 RHOT2 RRAD BST2 BCAM NDUFA5 PRG3 GLS MX1 ANK3 MYH14 CTNND1 COL6A3 NKIRAS2 ACSL4 RPL7A SLC25A11 SBSPON RPLP1 FBLIM1 KMT2D INF2

Column: mmc1.xlsx-4_Humans_Hoffman_et_al-Gene_names
Genes (936): SERPING1 RRAS KDELR3 MYLK NDUFS2 C4B SNRPD2 CMA1 ACADVL ELL2 ZYX LGALS9 ABHD14B EHD2 HBB HSPA5 RHEB CPA3 VCAN KANK3 RPL18 SPTAN1 VDAC3 XPO1 ORC6 SLC29A1 CPNE3 SYNCRIP COL1A2 MYH3 PSMD5 ADAMTS4 RPN1 MFAP4 APOC1 DNASE1L3 ATP1A1 WDR72 TNC TLN2 MYL9 FBLL1 KPRP GANAB SOST SDHA MRGPRF NAPSA EIF4A3 TARDBP S100A16 TECR DARS1 RBM39 HYOU1 CAVIN3 KRT17 ATL3 PDLIM5 PALLD FLNA COPA HAPLN1 FLII ANXA4 KRT85 SYNPO2 HNRNPA3 PYGB LPCAT3 CAV1 H3C15 KRT4 CANX HRG HSD17B12 GNAS EMD KRT9 ATIC SLC30A7 TNFSF13 CTNNB1 HNRNPA2B1 ASPN HACD3 MATN4 SEC31A ADH1B RPSA GSR FBL ESYT2 NSUN2 ANK3 CAV3 PLTP ALDH1B1 CFL1 SNX1 RPS16 C17orf58 PLEKHO2 DSG1 MMP28 GTF2I KRT6A FGG AGR2 AKR1A1 SRPRB RPL35A NAMPT DCAKD HNRNPH3 CBR3 MYO1D SOAT1 RPS28 ARHGAP1 COASY SNX9 TRAM1 CKAP4 NIBAN2 GOLT1B CYTL1 LECT2 STAT6 SCFD1 CD44 HACD2 CRK NDNF H3-3A NUMA1 CHIA PSAP CASP14 COL6A3 SEC22B S100A12 DMD ARMC5 LEMD2 DHRS7 PURA KRT83 KRT34 CTNNA2 SRSF7 LDHA ARL6IP5 FBN1 ELOB DYNC1H1 CXCL13 ATP5MF SRSF1 TNS1 TNFSF10 HMCN1 SERPIND1 ALG12 PRDX1 HAPLN3 COPG1 SPP2 AHNAK HM13 SLC25A4 SEMA3B DSTN RPL3 EIF4G1 STAT3 BGN FBN2 MFAP2 COX7A2 LMNB1 NDUFA9 MFAP5 PLPP1 KRT5 YWHAQ RPS8 DDX17 GNG12 ARL8B ANO1 RNH1 FERMT3 FAF2 JUP SLC25A3 SUCLG2 KARS1 RPS2 PARVA CTSD PRKDC ARPC2 RPS6KA3 MYO1B SUN1 OLFM4 HNRNPR COL6A6 GIMAP1 COL12A1 MATR3 ATP6V0C ANXA5 S100A6 NUCLEOLIN HTRA1 HNRNPK FLNB SAMHD1 RPS3A RER1 SLC44A1 IDH1 HEATR4 COL4A1 TMX4 ABI3BP SERPINB12 ITGB1 HSPG2 TMED2 RPL7 FBLN2 C5 ACLY CRYAB PRKAR1A TSPO KCTD12 ACSL3 PRDX6 HLA-DRA ITGAV CXCL17 C4BPA CAPG SGCD MACF1 MYL6 FLNC SSR4 CBR1 ATP1B3 DES SLC25A5 HNRNPUL2 TUBAL3 TNS3 MYH6 THY1 NPNT KIF5B CD81 DDRGK1 MGST3 RTN1 HNRNPM NDUFB10 PRDX5 LYZ HSPA9 H4C1 ILK PSMC6 RSU1 OLFML1 ANG IGFALS ITGA8 PRG3 PTGIS C1QTNF5 C9 COL2A1 CA1 NME3 EDIL3 CAVIN2 KRT78 TINAGL1 DLST ACTR2 BANF1 FTL WFS1 OAF ADD1 PEBP1 SLPI HRNR IQGAP1 MPP1 BCAP31 FGF2 PDGFB DDOST FERMT2 MYH9 SDHB DOCK2 SACM1L PHB2 MT-CO1 TBC1D15 ARL1 CD9 B2M ARMC10 SORBS1 HNRNPA0 CILP FBLN1 KRT84 VWA1 SNTB2 WNT2 COL4A5 LTF TGFB1I1 ACTN4 APMAP TUBB4B PTX3 ENO1 KRT7 ABCA3 FGB CDK8 DPT SPTA1 QSOX1 HSD17B4 VCL ATP2A2 H1-5 UPF1 NIBAN1 YIF1A GCLM DDX5 ACTN1 ALOX5AP RAB14 COPB1 RTN3 C8B PFKL ZMPSTE24 VDAC1 MNDA BLVRB TPM1 SNX3 IGFBP7 TMEM167A TPP1 BAX COL4A2 MTCH1 RTN4 FLT1 ECH1 CLIC1 GNAQ SYNM MYH11 DHX9 S100A7 CDIPT SERPINA3 TMEM33 APCS UQCR10 EIF4A1 C1QC SLMAP ENDOD1 GAPDHS LMNA TUBB6 TMEM43 COL18A1 MVP F9 LUM TUBB CLEC3B RFTN1 COX5A GAPDH ANK1 ECM1 SEC11A EI24 EPX FGA EEF2 TUFM TXNDC5 EHD4 SPTB SQOR COL28A1 CA2 IQGAP2 EPB41 ACTB GAL3ST4 KRT33B GNB1 RALY NCLN CYB5R3 GPNMB IL17B SRPX KRT1 ENPP1 PRKG1 HNRNPF SNRPD1 ACTG1 COL11A1 MX1 UBA1 ITIH2 MYH4 PCOLCE2 IPO7 MYH10 CIRBP NID1 COL6A1 PSMC5 ADD3 ERP44 KRT82 RPS9 TUBA1A BCAP29 YWHAB SPCS3 CAT NUP160 S100A8 SERPINE2 NDUFB9 NSF AP2B1 CAVIN1 CYBC1 KRT36 CILP2 EIF5 AZGP1 KDELR1 PECAM1 SNRPA UGP2 KRT19 F2 STAT1 BMP5 GFUS ATP5MG MATN1 SFTPB ADCK5 TMT1A MAOB TLN1 CLIC4 SPTBN2 SLC1A5 CLU NES SSB TXN LMOD1 CHADL TMED9 GJA1 CD151 PRPF8 ARCN1 ASS1 MT-CO2 SURF4 COL21A1 TGFBI CLDN5 KRT16 CHST14 VWF CDK5RAP3 COL6A2 MYADM AGRN EFEMP1 CCL18 HSP90AA1 ARF6 PTDSS1 TNS2 PFKP COL8A2 PICALM COL6A5 GSN RPL14 KRT77 PYGL LAMC2 CCN5 TIMP3 ITIH4 CNN1 PLG RTRAF TPM2 SERPINC1 IGLL5 TNXB COL5A1 UBA2 TAP1 VARS1 CLEC11A BPIFB1 TMX3 MYO1C COPB2 MYH7 CAV2 XRCC6 CYFIP2 EPB41L2 APOD COL8A1 STS ABCA8 PFKM CYFIP1 MPZ LTBP1 KRT18 FASN TAGLN3 TAX1BP3 AP1B1 TMEM109 SNRNP200 TMEM205 PDIA3 MEST ITGA1 EHD1 RDX LAMA3 PKM SPTBN1 TAGLN2 MTHFD1 A2M TUBB1 NDUFB3 APOA1 HNRNPH2 LPL BPIFA1 ALDOA NONO LMNB2 YWHAG COL9A2 TPM3 RPL6 LPP TJP1 VIM CSPG4 COX6C PLEC SLC2A1 SRPX2 MIA PTGDS PSMC2 CTNNA1 TGM2 DCXR IDH2 CHRDL1 ESYT1 FN1 YWHAE C1QA RACK1 PIGT HNRNPU LAMB2 NPM1 SLC44A2 KRT8 APOA4 ATP5F1A GPX3 C8G AK1 SLC25A12 LAMB1 LTBP2 MSN DNAJB9 LAMC1 HLA-DRB1 CCL28 RANBP1 PLA2G2A KRT75 ATP13A1 USO1 TMED7 VPS35 SERPINF2 HPGD S100A9 CLTC SERPINH1 C3 LTBP4 KRT2 LIMS1 RPL11 SAMM50 HSP90B1 RNASE4 SIGMAR1 TNRC6A CPB2 SFN AMBP APOB COL4A3 PRKAG1 CSRP1 EZR COL1A1 ELN YWHAZ SLC4A1 IFI16 WDR1 PRG2 DDX1 TTN MOGS APRT LDHB PDLIM7 FHL1 RNASE3 ACTN2 TOLLIP C4A CPZ VCP LOXL1 MMP20 EPYC YWHAH BMP3 MBOAT7 SPCS2 RPL24 LAMA4 TMED10 HUWE1 VPS29 RNASE1 PPIB SLFN5 THRAP3 BST2 C7 THSD4 COL10A1 FAM180A HBD RPL30 ACAN CLCC1 POSTN SBSPON TSPAN6 CNN2 ATP5F1B MYOF SOD3 S100B COL4A4 EFEMP2 STT3A DMBT1 MCAM HADHB RPL18A CNP RRBP1 VTN DSP CTNND1 ARPC4 STT3B CALD1 EIF3A TUBA4A DAD1 SAR1A TRAM2 H1-0 EMILIN1 PYGM EEF1G AEBP1 RPN2 MUC5B STOM GBE1 TTR ALOX5 COL15A1 COL11A2 NID2 HBQ1 TRIM28 EIF4A2 TAGLN COL5A3 PTGES3 DPYSL2 DCN SLC25A11 OSTC CAPZB CNN3 EIF4H CFHR1 SFPQ ELANE PTBP1 MDK FBLN5 XRCC5 PPIA G6PD ARHGDIB LGALS3 KPNB1 THBS1 GSTM3 PDCD6 AZU1 KRT14 MFGE8 LBP FTH1 MYH2 LGALS3BP SDCBP CNMD LAMA2 CHAD C1QB COL4A6 CCT3 TKT TFG ANXA6 EPHX1 MATN3 KANK2 TMEM161A COMP RPS15A PRTN3 RCN1 RAB10 GDF10 KRT6B ANXA7 LBR S100A1 C8A PSMD11 FHL2 COL14A1 SCGB3A2 SSR1 ZG16B PSMC1 COL3A1 RPS24 S100A11 DCAF1 RAN HDLBP DNM2 FLG2 CKB S100A4 AQP1 CFH KATNIP OXSR1 PARVB KRT10 HSPB1 MAPRE1 PCBP1 HSPB6 EHD3 FABP3 SERPINA2 ITPR1 TPM4 VDAC2 COMT BAG2 ITIH1 TAP2 HNRNPH1 ITIH6 OGN PRDX2 LFNG PSMC4 NRM MMP12 VIT CSE1L PTPN6 DPYSL3 NAGK LMF2 PFN1 CXCL12 PRELP SLC75A1 C6 VPS13C MGP PIP PDXK DCD LSM8 RPS3 CALR DLAT CD59 MTCH2 KDELR2 SYNE2 UTRN PODN MMP19 KDSR CNDP2 ARF4 CD47 FMOD HSPA12B CELSR3 MYH14 MLEC HBA1 TM9SF3 KRT31 MAGT1 COX4I1 ALB LAMB3 RPS25 MPO LMAN1 CDH1 CDC42 APOE COL9A1 SERPINA1 CYP7B1 SLC25A6 CLEC3A AP1G1 SRSF3 MGST1 NAP1L1 SNRPD3 PTN ADH1C SNX2 SUN2 ERGIC1 MMP23B COL5A2 USP5 EPB42 AOC3 RTCB F13A1 HSD17B11 ANXA11 LAMA5 ADH4 COL7A1 H3-7 ANXA1 SMTN IMPDH2 CAPN1 CTSG PRG4 DYSF RPS4X NUDT21

Column: mmc1.xlsx-8_Humans_Hoffman_mod_list-Gene_Names
Genes (5): COL6A1 TINAGL1 DPT FGB COL4A2
